Gene lists read by software from the paper's tables and supplementary files (Rummagene). Names were converted to human gene symbols, whatever the organism studied; row order is not kept.

Genes (27): HBM, SNCA, TYROBP, GZMA, CXCL8, NCOA4, CD3E, S100A12, S100A9, S100A8, LYZ, HBA1, BNIP3L, CA1, BPGM, CD3D, RPSA, CCL3L1, ALAS2, MKRN1, DCAF12, EEF1A1, G0S2, HBB, HBA2, RPL3, FCN1
Column: DataSheet_1.pdf-0-CST7
Caption: genes for the estimation of cytotoxic/exhausted score and active score were respectively listed in **Supplementary Tables 1**  Click here for additional data file

Genes (7): TIGIT, GZMB, TNF, CD69, STMN1, IFNG, GZMK
Column: DataSheet_1.pdf-1-Unnamed_0
Caption: genes for the estimation of cytotoxic/exhausted score and active score were respectively listed in **Supplementary Tables 1**  Click here for additional data file

Genes (5): ATF3, FOS, CTLA4, JUNB, DNAJB1
Column: DataSheet_1.pdf-1-Unnamed_1
Caption: genes for the estimation of cytotoxic/exhausted score and active score were respectively listed in **Supplementary Tables 1**  Click here for additional data file

Genes (15): TNF, PTPRC, CD84, ID2, S100A9, SDE2, NR4A2, ID3, IRF1, KLF4, ICAM2, PIM3, PDCD1, ID1, LMNA
Column: DataSheet_1.pdf-2-Group
Caption: genes for the estimation of cytotoxic/exhausted score and active score were respectively listed in **Supplementary Tables 1**  Click here for additional data file

Genes (9): BTLA, TIGIT, SLAMF6, LAG3, CTLA4, PDCD1, VSIR, HAVCR2, CD160
Column: DataSheet_1.pdf-2-Unnamed_3; DataSheet_1.pdf-9-Gene_for_exhausted_sore
Caption: genes for the estimation of cytotoxic/exhausted score and active score were respectively listed in **Supplementary Tables 1**  Click here for additional data file

Genes (6): DUSP2, EGR1, MAFF, RASGEF1B, XCL2, RGCC
Column: DataSheet_1.pdf-4-AC020916_1
Caption: genes for the estimation of cytotoxic/exhausted score and active score were respectively listed in **Supplementary Tables 1**  Click here for additional data file

Genes (11): KLRD1, GZMA, GZMH, TNF, NKG7, GZMB, IFNG, TYROBP, GNLY, FCGR3A, GZMK
Column: DataSheet_1.pdf-9-Gene_for_cytotoxic_socre
Caption: genes for the estimation of cytotoxic/exhausted score and active score were respectively listed in **Supplementary Tables 1**  Click here for additional data file

Genes (47): TUBB6, RFTN1, MARCKSL1, CCL22, CYRIA, UVRAG, TNFRSF11B, BMP2K, LAMP3, BZW1, IL7R, GCSAM, IL32, NDE1, CCR7, TBC1D4, POGLUT1, SIAH2, TNFAIP2, MGLL, PPP1R9B, NFKB1, RAB9A, TXNDC11, BTG1, CCL19, NUB1, MREG, MARCKS, BMAL2, SOCS2, LY75, LAD1, PLEKHG1, KDM2B, NRP2, ERICH1, ID2, FSCN1, BIRC3, NAV1, KIF2A, TXN, GRSF1, SPG11, EBI3, MLLT6
Column: DataSheet_1.pdf-10-Gene
Caption: genes for the estimation of cytotoxic/exhausted score and active score were respectively listed in **Supplementary Tables 1**  Click here for additional data file

Paper: PMC9748558
